Paper: PMC4910259
Source: Rummagene, which extracts columns of genes from supplementary tables. Genes are given as human symbols even where the study used another organism, and not in the table's order.

Column: 13059_2016_994_MOESM3_ESM.ods-CDS-Element_ID
Genes (589): GMFB SERHL2 PLA1A ATF7IP LARP1 OSBP2 PDK2 SHISA4 MED23 SHH ZNF697 U2AF1 NFE2L2 PTCH1 GCSAML WHR1 ADAMTS5 B3GLCT TAMM41 ABTB3 SLC35F1 CYP4F22 ADIG RYBP DCLRE1A STK11 HRAS SPTAN1 SPOP KIT CSNK2A1 EDEM1 NOS1 ACVR1B SF3B1 HOXC13 JAKMIP2 CCND1 ASCC2 S100A1 ANKRD13A MTOR NF2 DHX30 LZTR1 NAP1L1 GNA13 ID3 KMT2B CD300E ONECUT2 CNOT3 CPEB2 FAM227B CPEB1 FILIP1L GOLGB1 KDM5C ZSWIM7 SERPINA4 NDUFA5 POU6F2 RHOA PLEKHM3 GRM1 SLC10A3 DNMT3A KMT2A PRKDC CYP4Z1 PBRM1 SYTL1 ERBB2 DNAAF1 MAP2K1 KMT2C USP28 GPR141 BNC2 TNRC18 HOXA11 ELF5 KLK7 GPR50 EPHB1 AVL9 KEAP1 MEN1 SF1 KHDC3L BRCA1 KDM6A DIP2C GNG3 NRAS LPAR1 SMO P2RY8 MAN1A2 SERPINA1 CDC25A TNRC6B ADAM10 NANOS1 CPXM2 SPEN LONRF1 OR10G8 HS1BP3 KANSL1 KCNT2 PRRX1 TFDP1 SOX9 PCED1B ANK3 WDR62 RUSC2 SULF1 ADCY3 ERCC6L2 NEUROG2 PACS2 MAPK1 ASCC3 CR1 BABAM2 SHE TBCD TFAP2A NRG3 CLEC4G LDB1 ADAMTS9 FAM111A TRMT10B ZCWPW2 KRT222 MAP3K21 UGT2A2 STK31 RYR2 HEATR1 XDH SLFN13 NF1 EIF2AK3 FBRSL1 STAT6 METTL23 ARID2 ARHGEF25 MAX GLS2 FRG1 DGAT2L6 CLSTN2 ATP6V1G2 LLGL2 CDKN1B ZC3H11A CREBBP SI C9orf85 EGFR SEMA6B MCM7 GRID1 GATA6 ZC3H13 MAP3K1 TCF7L2 TAF4 EED NCAPG SPEG ISOC2 STK4 GRM5 MKI67 IDH2 SFPQ KRAS ERN2 ATP13A4 PDLIM5 IWS1 ADAM22 FLT3 NDUFB2 ZNF296 PTEN FBXW5 MAZ VHL FAM135B RTCA DGKE GRIK5 PTPRD PLXND1 APC MAP3K6 GGA3 ABHD15 SACS FBXL17 MSX2 SMAD2 VPS53 FOXA2 AHCYL2 PPP2R5C RBM10 RRAD ZC3HC1 DPYS BMPR2 CIZ1 IRS2 EOMES PIWIL2 NOTCH1 MGAT5B TESC ZNF319 FSIP2 KMT2D PTMA PHF6 MBD6 B2M DYRK1A CHD4 ASPNAT C2CD5 PHGDH FXR1 TIPE3 NCOR1 RTF2 RAC1 TCF7L1 DICER1 RAPGEF3 ING1 RNF20 HGF SYTL2 BBS9 CEACAM21 FGFR1 WSCD2 COXFA4L3 POU3F3 PGR GRIK2 PRKAR1A ADCY5 CCAR1 MYCN MARCHF11 CYLC1 PTGDR2 PMPCA TBKBP1 TSPYL4 CTDNEP1 ZFHX3 LRRC55 CIC PRRT1 NUP54 ZNF215 AGBL5 SMG6 STARD6 NAMPT ROBO2 DBI ADAMTS19 PPM1F PHKA2 HNRNPA3 OLFM1 STAM2 STARD10 OPRK1 DSG4 CDK12 RFX7 MPPED2 LRRC47 GCC2 DNAH11 EIF5A GRIN2D C3 BAP1 PTPRK LSAMP OBSCN SHANK2 ICAM4 TSC2 SMG7 ETV3 DIS3L2 TMEM165 CCDC38 HLTF NAP1L2 RMDN1 IL6ST TLR9 YAE1 RASA1 CEP19 ZNF181 CTCFL KLHL6 PCDHAC2 ATP6V1B2 GPS2 PPP6R2 MGA ASXL1 PTPN11 OXCT2 TLCD3B MRPL21 GLIPR1L2 CXXC5 UGT2A1 HHLA2 ADRA1B PTGS1 KCNQ5 FAT1 DSPP RAD23B RARRES2 NUP93 SEMA3E OR52I2 CDKN2A TP53 TCF3 GRIA3 KIF13A GINS1 CXXC4 TSPYL1 RUNX1 ARHGEF6 MAPK4 PARVG WDR90 CALHM6 NSD1 DCC NRXN2 ELOF1 DLG2 DNMBP CMTR2 LARP4B MAST1 ATP6V0B LUZP1 NRG2 AKT2 SIRPG CUL3 GPR107 RB1CC1 TCF4 DUSP16 CNOT9 ABCC3 DNAH8 PLK1 ARMCX3 AMOTL1 SLC22A8 ALX4 TMEM71 RPL5 MAP2K4 CDH1 WTIP SLC7A6 CTCF KDR PTPRU GIGYF2 ARID1B CXCR2 HAX1 ACSL6 TJP1 NFATC4 HLA-A DENND2B PIK3R3 SMC1A DGKI PTPRT EPHA5 PPP2R1A AJUBA COPB2 PREX2 DNAJB2 RPAIN GGCT GAB3 KLF4 MT1H INPP4A IGDCC4 ATP2A2 TWIST1 ASPHD1 ADGRD1 DDX3X TGFBR2 STAG2 KLK1 SMARCA4 ZNRF3 SMAD4 INPP5J TNPO2 CEBPA BMAL1 POGLUT1 GTF2B EP300 ARHGAP35 SLC4A2 EZH2 PABPC4 ASXL3 NADK EFHD1 TPTE2 BCOR SPATA6 GML TET2 PDE3A ATM CACNG6 AP1B1 STXBP1 RIPOR1 OTUD7A FOXQ1 NOTCH3 NOTCH2 RTN4 REM1 MTFR1L RNF217 ZNF451 CSNK1E DNAH9 AMOT ASAP2 MOG MDFIC KIFC3 NMUR2 EPHA6 SIN3A ARHGAP26 GNG2 DSEL PHLPP1 RXRA SETD2 SMAD6 AMER1 RAD21 LAMB1 MAST4 CRADD CASP10 ARID1A MKNK1 G3BP2 CACNA1B CMTR1 CASZ1 CASKIN1 SLIRP PCSK5 RCL1 PON1 ZIC5 OR1J2 VN1R2 DPP7 HIPK2 YBX3 NPR3 DEPDC5 AKR1C2 MYLK PIK3CA TRPC7 ATRX TRMT44 RPL31 ADGRA1 KCNH2 RB1 RPGRIP1 DUSP9 CACNA2D3 LYPLA1 OLFM3 IKBKB SMTN MED12 CERS3 JMJD1C KRT84 AHI1 NRP1 TRIM28 ATP6AP1 RTL6 SHANK1 DST IRF1 C3AR1 USP51 FOXA1 NIPBL CARD11 OR13C4 FBXO40 DAB2IP TPX2 OPRD1 EPHA2 ESR1 LRFN2 PIK3R1 FBLN1 MCRS1 PKD2 PEX2 MAP1S PRKAR2B RASSF6 TSC1 BRAF SNTB1 CELF1 SPMIP3 REEP5 DNER RPL28 GPX1 CDKN1A ASB9 USP29 VSTM2L TRPM3 IDH1 WDR93 CYP2C18 PLCH2 CASP8 FBXW7 CTNNB1 EEF1D CTU2 SETD7 KIR3DL1 EN2 MMEL1 KCNJ9 LRRC4C ATG14 THRAP3

Column: 13059_2016_994_MOESM3_ESM.ods-CDS-Symbol
Genes (594): SLC10A3 CYP2C18 RIPOR1 AKR1C2 RPSA2 LZTR1 TSPYL1 SHH SF1 FBXW7 FBXL17 SMC1A CTNNB1 PHLPP1 CACNA1B CLSTN2 ARID2 EFHD1 VSTM2L PON1 TBKBP1 OSBP2 PMPCA NOTCH3 ASB9 SHANK1 GNG3 GPR50 LARP1 NCOR1 OTUD7A SPMIP3 GIGYF2 GRID1 ZNF215 DLG2 HIPK2 CCDC38 MED23 TBC1D7 ADCY3 DNAH8 STAM2 ALX4 CTDNEP1 MAZ SLFN13 LPAR1 MEN1 WHR1 TNPO2 AHI1 PLEKHM3 KLHL6 HAX1 VN1R2 ADIG GOLGB1 RPAIN VHL WSCD2 DGKE MDFIC KIF13A STAT6 ARHGEF6 EPHA2 DAB2IP ZC3HC1 RAC1 USP51 STARD10 AMOTL1 FOXA2 TGFBR2 GNG2 RTL6 CASKIN1 GRIK5 CDH1 NPR3 DSPP DPP7 KIFC3 PTPRD DNER DNAH11 SIRPG PCDHAC2 TCF4 IKBKB KLF4 AMOT S100A1 RTN4 ATP6V1G2 TWIST1 CXXC5 MED12 HLTF MAP2K1 C3 EN2 TMEM71 IRF1 EIF5A MKNK1 GPS2 BAP1 MAN1A2 LRRC55 CCAR1 GCSAML TRPC7 EPHB1 AP1B1 CDK12 PRKAR1A USP28 ADAM22 SNTB1 SHE KCNT2 LLGL2 ATP6V0B PIK3R1 BRAF BMPR2 OLFM3 TSC1 TRIM28 ZNRF3 STARD6 ASCC3 TFDP1 DBI KHDC3L GPR141 PACS2 TCF7L1 TNRC18 MAP3K21 SACS NOTCH2 EDEM1 SMTN RUSC2 HRAS SYTL2 SF3B1 FILIP1L NCAPG FBRSL1 KCNJ9 CTCFL PPP6R2 B3GLCT DIP2C ZNF697 CMTR1 CARD11 KMT2D TRMT44 BABAM2 ATP6AP1 YAE1 FSIP2 ERBB2 CR1 OR52I2 PIK3R3 PIWIL2 POGLUT1 LAMB1 ANKRD13A PTPRU DICER1 ZIC5 LYPLA1 GLIPR1L2 RPL5 CXXC4 LRRC47 PPM1F MAP2K4 EEF1D ACSL6 CNOT3 ATF7IP SLC35F1 PDLIM5 OPRD1 NADK BRCA1 CYP4Z1 CCND1 SMAD4 LUZP1 ICAM4 RFX7 TFAP2A CASP10 SI MAP3K6 ZC3H11A EPHA5 CRADD NDUFA5 PREX2 RAD23B HHLA2 GRM1 ESR1 MOG CPEB2 KRAS CACNG6 SPEN OPRK1 PHF6 SPEG FAM135B MAP3K1 CSNK1E RAPGEF3 GRM5 NFATC4 ABCC3 EIF2AK3 ATRX CELF1 PEX2 STAG2 RASA1 PRRT1 DUSP9 MBD6 SEMA3E FLT3 CIZ1 PDK2 ADAM10 KMT2B PTCH1 ASXL3 CD300E CSNK2A1 CTU2 WDR93 CDKN2A PPP2R5C MAPK1 SLIRP NF1 DNAJB2 TAMM41 OLFM1 JMJD1C RBM10 PTGDR2 RHOA OR13C4 GRIK2 DUSP16 DSEL RUNX1 TJP1 REEP5 WTIP PARVG TLR9 RXRA ELOF1 U2AF1 DYRK1A ADAMTS5 HS1BP3 LRFN2 TBCD RARRES2 RPL31 BCOR DDX3X OXCT2 PTGS1 ZCWPW2 SMAD6 AKT2 KRT222 ASXL1 CUL3 TIPE3 MAP1S CASP8 ADGRA1 ARID1A SPTAN1 NMUR2 TLCD3B KDM5C SYTL1 ERN2 SMG7 SULF1 GAB3 BNC2 BMAL1 RCL1 FXR1 NAMPT RNF20 GGCT EZH2 ELF5 MT1H HEATR1 PRKAR2B SEMA6B LARP4B SMAD2 PLK1 CEBPA RPGRIP1 LSAMP OR10G8 GGA3 PTPN11 NRAS B2M MKI67 HOXC13 USP29 TRMT10B RB1CC1 CASZ1 AJUBA RASSF6 CNOT9 C9orf85 RRAD RNF217 MTOR ARHGEF25 PTEN LDB1 COXFA4L3 POU3F3 SPOP MPPED2 CXCR2 EOMES RYBP MARCHF11 POU6F2 NRP1 C2CD5 SETD7 CYLC1 THRAP3 HNRNPA3 NUP54 OR1J2 HLA-A SHANK2 CDKN1A PLA1A PIK3CA EP300 APC AVL9 PCSK5 SPATA6 UGT2A2 NSD1 CEACAM21 CHD4 MTFR1L GPX1 ISOC2 ADRA1B RB1 KMT2A NANOS1 PPP2R1A CEP19 ACVR1B NIPBL ABHD15 NAP1L2 CYP4F22 ASPHD1 SERHL2 ADAMTS19 AGBL5 DNMBP SMG6 STK4 TCF7L2 STXBP1 SHISA4 KMT2C PHGDH TAF4 NRXN2 NOS1 G3BP2 RTF2 ADGRD1 DNMT3A IDH2 MYCN TP53 EPHA6 CLEC4G NAP1L1 NRG2 FAM111A INPP4A ATM KANSL1 ARID1B EGFR FAM227B TSPYL4 ING1 FAT1 BBS9 JAKMIP2 RYR2 NF2 DSG4 PRKDC YBX3 MCM7 MRPL21 CDC25A NRG3 ZSWIM7 ERCC6L2 TPTE2 GRIA3 TCF3 IWS1 CREBBP DNAAF1 RAD21 TET2 KCNQ5 NDUFB2 GINS1 LONRF1 P2RY8 TCEAL6 ONECUT2 RTCA KEAP1 NOTCH1 ZNF181 DEPDC5 MMEL1 SMARCA4 ASPNAT REM1 SLC7A6 PHKA2 MYLK FBXO40 SERPINA4 DCC MSX2 ARHGAP35 COPB2 AHCYL2 FOXA1 TSC2 ASAP2 PDE3A ZNF296 TNRC6B DHX30 CPEB1 ETV3 GPR107 DST ARMCX3 TPX2 KCNH2 SETD2 IL6ST FGFR1 MGAT5B GNA13 ZFHX3 XDH ZNF451 FRG1 PTPRT ATP2A2 IGDCC4 GMFB MAPK4 PTMA WDR62 SFPQ ANK3 STK31 ATG14 ADCY5 METTL23 SLC22A8 STK11 NEUROG2 DACH1 ADAMTS9 KIR3DL1 CALHM6 DGKI AMER1 ABTB3 RMDN1 SIN3A PGR KDM6A CACNA2D3 KIT TESC KLK1 ASCC2 DGAT2L6 PABPC4 SLC4A2 PLCH2 MAST4 CPXM2 PBRM1 KDR DENND2B C3AR1 DNAH9 KLK7 GATA6 MAST1 DPYS MCRS1 HGF TMEM165 ZNF319 ZC3H13 WDR90 GTF2B CERS3 FOXQ1 SOX9 EED RPL28 DCLRE1A TRPM3 GLS2 PCED1B GML MAX GCC2 PLXND1 UGT2A1 H3C2 IRS2 PKD2 MGA IDH1 VPS53 CIC KRT84 NUP93 CMTR2 FBLN1 NFE2L2 GRIN2D HOXA11 ID3 SERPINA1 CTCF PTPRK CDKN1B ARHGAP26 FBXW5 ATP6V1B2 SMO PRRX1 OBSCN ATP13A4 ROBO2 DIS3L2 LRRC4C INPP5J

Column: 13059_2016_994_MOESM3_ESM.ods-SPLICE_SITES-Element_ID
Genes (24): PBRM1 CDC37 FUBP1 NBPF20 KCNH5 PCDH15 SEMA6A CR1 DMD PROZ KDM6A STK11 TMC3 RPIA STIM2 COL4A2 ATG4B RINL VIT TP53 DDX3X RYR2 MTG2 NF1

Column: 13059_2016_994_MOESM3_ESM.ods-SPLICE_SITES-Symbol
Genes (24): TP53 RPIA STK11 CR1 PCDH15 DMD NF1 PROZ STIM2 RINL TMC3 FUBP1 KCNH5 PBRM1 COL4A2 SEMA6A DDX3X CDC37 KDM6A ATG4B RYR2 VIT NBPF8 MTG2

Column: 13059_2016_994_MOESM3_ESM.ods-3-UTRS-Element_ID; 13059_2016_994_MOESM3_ESM.ods-3-UTRS-Symbol
Genes (19): GABRA2 MBOAT2 FOXP2 PRRT3 VAMP4 ZNF677 CADM2 CHAF1B BORA API5 TMPRSS4 CHDH RNF40 TP63 LRRC75B TCF21 LIMD2 NANP PDP2

Column: 13059_2016_994_MOESM3_ESM.ods-5-UTRS-Element_ID
Genes (49): PIGC TCF4 PRKCZ RNF4 PHAX TMEM210 TIGIT CRYBG1 NR1D2 WDR74 G2E3 CLIC5 TEDC2 SCYL2 PEX16 TCAF1 PES1 ZNF711 SPANXN1 BCL6 HOXC6 SI HSBP1 UMPS GALNTL6 LEPROTL1 MTRF1 FAM234A NDEL1 RNF216 EXOC7 C1orf159 SULT2B1 MRPS33 ZNF558 CD2BP2 UBE2J2 PDCD2 ZC4H2 TBC1D12 CALCB TAF11 SNRPD2 RNF26 CEP83 APMAP CDC37L1 MED31 DGKB

Column: 13059_2016_994_MOESM3_ESM.ods-5-UTRS-Symbol
Genes (48): UBE2J2 UMPS NR1D2 G2E3 CEP83 SULT2B1 APMAP WDR74 DGKB EXOC7 TMEM210 RNF26 CD2BP2 CDC37L1 TBC1D12 GALNTL6 NDEL1 CLIC5 ZNF558 TAF11 MRPS33 SNRPD2 PDCD2 PES1 MED31 PRKCZ SPANXN1 TCAF1 BCL6 TIGIT HSBP1 SI RNF216 FAM234A MTRF1 RNF4 LEPROTL1 CALCB TEDC2 ZNF711 PIGC PHAX TCF4 ZC4H2 HOXC6 C1orf159 PEX16 SCYL2

Column: 13059_2016_994_MOESM3_ESM.ods-PROMOTERS-Element_ID
Genes (126): PRSS3 KCTD2 RPL18A BCLAF1 KDM1B SMUG1 COQ10B HM13 NR5A1 RB1 RRAS2 PLCB2 RAVER1 FUBP3 CDC20 DCAF15 UQCC4 MRPS14 TOR1B PSMC3 TMEM179 RAB11A IQGAP1 MRPL20 B3GALT6 ARHGEF18 MAP2K1 ODF4 CATIP SIK3 ZC3H18 SYF2 SDF4 FGB TPRG1L POLR2D LMNTD2 MBD6 CDC23 METTL26 TRAPPC2L EPB41L3 CRBN SPN CAMTA1 S100A8 ATP5MJ WRAP73 FAM241A MCM5 TMBIM6 TMEM121B SLC30A6 RPL13A NFKB2 OR2F2 RANBP10 GSK3A CNDP2 URB1 RNF168 RABEPK RPS27A RAB14 NOC2L ZCCHC2 SLC22A11 ALYREF ZNF180 CPNE5 REG1A RALY FN3KRP EGR1 KLHL17 TRMT10C SFPQ PPP2R3A FTH1 RPE MACROD2 KDM5A ASPSCR1 NOP53 ZNF814 CCK YAE1 UBAC1 ONECUT2 PPP4C SLC75A1 OSBPL8 ZNF165 ICAM3 ZNF324 RPL34 TUBA1C EIF3G MRPS31 SLC35G1 MUSK IFITM2 ARHGEF3 CDH8 TBC1D22A TERT FDXR ATAD3B TIPIN CBX6 PHYHD1 SLC35G2 RGCC QPRT ZFP36L1 GNG7 DDIT3 COX7C ASXL2 MORN1 UBXN7 FBH1 SLC25A17 HNRNPC DNAJC28 TMEM63A

Column: 13059_2016_994_MOESM3_ESM.ods-PROMOTERS-Symbol
Genes (127): MBD6 TMBIM6 OSBPL8 ASXL2 ZC3H18 CPNE5 EPB41L3 MACROD2 RAVER1 FTH1 TIPIN RPL13A NOC2L SLC25A17 PRSS3 BCLAF1 FUBP3 RGCC DDIT3 MRPS14 POLR2D PPP2R3A METTL26 CDC20 RPL18A HM13 FBH1 RPE MCM5 SLC75A1 LMNTD2 COQ10B EIF3G ZCCHC2 RABEPK FGB TMEM63A TBC1D22A SDF4 UQCC4 KDM1B PHYHD1 MUSK SLC30A6 HNRNPC ICAM3 GNG7 CCK RAB14 TERT RRAS2 OR2F2 ALYREF DNAJC28 ZNF814 PLCB2 RAB11A TMEM179 TMEM121B FDXR SYF2 CNDP2 MRPS31 UBAC1 PPP4C SIK3 ZFP36L1 NFKB2 MAP2K1 REG1A URB1 SLC35G1 RPS27A DCAF15 CRBN IFITM2 RB1 ATP5MJ COX7C S100A8 EGR1 ARHGEF18 KLHL17 UBXN7 TUBA1C CATIP CAMTA1 NR5A1 SFPQ SLC22A11 TRMT10C ZNF180 RANBP10 RNF168 PSMC3 CDC23 FAM241A ATAD3B ASPSCR1 TOR1B CBX6 ARHGEF3 SMUG1 TPRG1L SLC35G2 MRPL20 GSK3A SPN WRAP73 ZNF165 CDH8 B3GALT6 ZNF324 TRAPPC2L PRRC2B YAE1 KCTD2 MORN1 RALY ODF4 FN3KRP KDM5A NOP53 RPL34 ONECUT2 IQGAP1 QPRT
